Source: Rummagene, which extracts columns of genes from supplementary tables. Genes are given as human symbols even where the study used another organism, and not in the table's order.

Genes (5): CD34, ITGB1, MCAM, PECAM1, POU5F1
Column: main.nxml--Marker
Caption: infarction (MI), enhancing myocardial cell survival through the PTEN/Akt pathway (Wang et al., 2017) (**Table 3**)  List of abbreviations used in the textMCP-1MenSCsMETMHCIIMIMMP-9MMP10MMP3MNCMSCNEPNF-κΒNgn3NKNONT-3OGDOPGPBMCPCNAPDGFPdx-1POFPS1SCISDF-1SPSTZSUSD2TGF-β2TIE2TNF-αTregsTSP-1VEGFVEGFAVEGFR1VEGFR2Wnt5a

Genes (20): CCL2, FGFR1, FLT1, KDR, MET, MITF, MMP10, MMP3, MMP9, MSC, NTF3, PCNA, PSEN1, ST3GAL4, SUSD2, TEK, TFF2, THBS1, TNFRSF11B, VEGFA
Column: main.nxml--Abbreviation_1

Paper: PMC8646170
